Paper: PMC6365469
Source: Rummagene, which extracts columns of genes from supplementary tables. Genes are given as human symbols even where the study used another organism, and not in the table's order.

Column: fnmol-12-00008.nxml--Human_gene_name
Caption: DHHC-11 is ZDHHC23, DHHC-13 is ZDHHC24, DHHC-22 is ZDHHC13, and DHHC-23 is ZDHHC25; see **Table 1**  ZDHHC proteins in mouse and humanReamGODZSERZ1DHHC-10DHHC-22, HIP14LAPH2HIP14DHHC-11DHHC-13DHHC-23
Genes (24): ZDHHC15 ZDHHC11 ZDHHC2 ZDHHC3 ZDHHC23 ZDHHC14 ZDHHC7 ZDHHC12 ZDHHC6 ZDHHC17 ZDHHC16 ZDHHC22 ZDHHC8 ZDHHC13 ZDHHC1 ZDHHC21 ZDHHC9 ZDHHC20 ZDHHC19 ZDHHC4 ZDHHC18 ZDHHC5 ZDHHC24 ZDHHC11B

Column: fnmol-12-00008.nxml--DHHC_identifier_frequent_synonyms
Caption: DHHC-11 is ZDHHC23, DHHC-13 is ZDHHC24, DHHC-22 is ZDHHC13, and DHHC-23 is ZDHHC25; see **Table 1**  ZDHHC proteins in mouse and humanReamGODZSERZ1DHHC-10DHHC-22, HIP14LAPH2HIP14DHHC-11DHHC-13DHHC-23
Genes (7): ZDHHC13 ZDHHC16 ZDHHC17 ZDHHC23 ZDHHC3 ZDHHC11 ZDHHC7
